Paper: PMC13737523 (part 2 of 3)
Source: Rummagene, which extracts columns of genes from supplementary tables. Genes are given as human symbols even where the study used another organism, and not in the table's order.

Column: 13073_2026_1794_MOESM4_ESM.xlsx-UKF3_DEG-gene
Genes (2475): A1BG, AADAC, AAMDC, ABCA8, ABCA9, ABCB8, ABCC2, ABCC4, ABCD1, ABCD2, ABHD12B, ABHD18, ABHD2, ABHD3, ABHD5, ABHD8, ABI3BP, ABLIM1, ABLIM3, ABTB2, ACADSB, ACAP1, ACCSL, ACKR3, ACOT11, ACOT7, ACOXL, ACRBP, ACSL1, ACSL5, ACSL6, ACTG2, ACTR3C, ACVR2B, ACY3, ACYP1, ADA2, ADAM12, ADAM20, ADAM23, ADAM28, ADAM32, ADAMTS13, ADAMTS14, ADAMTS6, ADAMTS7, ADAMTS9, ADAP1, ADAT1, ADCK2, ADD2, ADGRB1, ADGRE2, ADGRF3, ADISSP, ADM, ADM5, ADORA2A, ADRA1B, ADRA2A, ADRB2, ADSS2, AEBP1, AEN, AFG2A, AGBL4, AGFG1, AGMAT, AGTR1, AJAP1, AJM1, AK4, AKAP5, AKNA, AKR1C1, AKT3, ALDH1L2, ALDH2, ALDH3B2, ALG8, ALLC, ALOX5, ALPK3, ALX1, AMDHD1, AMDHD2, ANGPT2, ANGPTL1, ANGPTL4, ANGPTL7, ANK1, ANK3, ANKDD1A, ANKDD1B, ANKH, ANKLE1, ANKRD22, ANKRD23, ANKRD24, ANKRD37, ANKRD53, ANKRD65, ANKS1B, ANO10, ANO2, ANO9, ANOS1, ANP32B, ANPEP, ANTXR1, ANTXR2, ANXA2R, ANXA3, AOPEP, AP1AR, APAF1, APBA2, APCDD1, APEX2, APOBEC3H, APOC1, APOC2, APOL6, APOOL, AQP5, AR, ARAP2, ARF3, ARF5, ARFGAP3, ARG2, ARGLU1, ARHGAP15, ARHGAP22, ARHGAP30, ARHGAP39, ARHGAP45, ARHGAP8, ARHGEF15, ARL11, ARL4C, ARMC10, ARMC5, ARMCX2, ARMCX5-GPRASP2, ARMCX6, ARNT2, ARPC1A, ARRDC5, ARSB, ASB2, ASB8, ASB9, ASCL2, ASF1B, ASGR1, ASGR2, ASPHD2, ASS1, ATAT1, ATF1, ATF3, ATF5, ATF7IP2, ATG16L1, ATG16L2, ATG4A, ATG5, ATG7, ATP6V1C2, ATP6V1H, ATR, AURKA, AURKB, AXDND1, AXIN2, B3GALT1, B3GALT9, B3GNT7, B3GNT8, B4GALNT3, B4GALNT4, B4GAT1, BAG2, BAIAP3, BAMBI, BATF, BAZ2A, BBOX1, BBS12, BBS5, BCAS4, BCAT1, BCHE, BCL2, BCL9, BEGAIN, BEST4, BEX2, BEX3, BFSP1, BFSP2, BGN, BHLHE40, BICDL1, BID, BIRC7, BLNK, BLTP1, BMP2, BMP2K, BMP8A, BNC2, BNIP1, BOK, BORA, BORCS5, BORCS6, BRAF, BRCA1, BRI3BP, BRIP1, BRME1, BSPRY, BTBD3, BTF3, BTG2, BTK, BTN2A2, BTNL8, C11orf65, C11orf98, C12orf43, C12orf60, C12orf75, C13orf46, C16orf54, C16orf95, C17orf67, C1QA, C1QTNF1, C1QTNF12, C1QTNF3, C1S, C1orf226, C1orf56, C20orf204, C2orf72, C3, C5AR1, C5AR2, C5orf22, C5orf46, C6orf136, C7orf25, C8orf48, CA12, CA14, CAB39, CACHD1, CACNB4, CADM1, CADPS, CALCRL, CALHM6, CALML5, CAMK1D, CAPN14, CAPN3, CARD10, CARD11, CARD14, CARD9, CARMIL3, CASD1, CASKIN1, CASS4, CATSPERD, CAVIN2, CBLN1, CBLN3, CC2D2B, CCDC102B, CCDC12, CCDC14, CCDC150, CCDC163, CCDC190, CCDC24, CCDC3, CCDC34, CCDC57, CCDC59, CCDC77, CCDC78, CCDC86, CCDC88C, CCL14, CCL17, CCL19, CCL25, CCL4, CCL4L2, CCN3, CCN4, CCN5, CCNA2, CCNB2, CCNE1, CCR4, CCR5, CCR7, CCR8, CCRL2, CCSAP, CCSER2, CCT2, CCT6B, CD14, CD163L1, CD164, CD164L2, CD180, CD19, CD1D, CD2, CD200, CD207, CD226, CD244, CD247, CD27, CD28, CD300C, CD33, CD37, CD3D, CD3G, CD4, CD53, CD68, CD7, CD80, CD82, CD84, CD86, CD8A, CD8B, CD96, CDC20, CDC45, CDC50A, CDC50B, CDC7, CDCA3, CDCA5, CDCP1, CDH11, CDH13, CDH19, CDH23, CDH4, CDHR1, CDIN1, CDK1, CDK18, CDK5R1, CDK5RAP1, CDK6, CDKN3, CDON, CDR2, CDRT4, CDT1, CEBPA, CECR2, CELSR1, CELSR2, CEMIP2, CENPA, CENPL, CENPN, CEP128, CEP135, CEP55, CEP89, CEP97, CES4A, CFAP46, CFAP68, CFAP69, CFAP74, CFAP77, CFH, CFI, CFTR, CGNL1, CHCHD5, CHGB, CHI3L1, CHMP4C, CHRM1, CHRNB2, CHST1, CHST11, CHST3, CIAO2A, CIB2, CIITA, CIMAP1D, CIMIP2A, CIMIP2C, CIT, CITED1, CLCN2, CLCN4, CLDN5, CLDN7, CLDN8, CLEC11A, CLEC12A, CLEC16A, CLEC17A, CLEC2D, CLEC4A, CLEC7A, CLIC4, CLIP4, CLNK, CLSTN2, CLTRN, CMA1, CMSS1, CNDP2, CNFN, CNKSR1, CNKSR2, CNN1, CNN2, CNNM1, CNNM4, CNOT6, CNOT7, CNR1, CNTF, CNTN3, COA5, COL11A1, COL11A2, COL12A1, COL16A1, COL19A1, COL1A2, COL21A1, COL22A1, COL4A1, COL4A2, COL4A4, COL4A5, COL5A2, COL6A3, COL6A6, COL9A3, COLEC11, COMMD8, COMTD1, COPB1, CORIN, CORO1A, CORT, COX4I2, COX7B, COX8A, CP, CPD, CPLANE2, CPM, CPN1, CPNE5, CPNE7, CPOX, CPSF3, CPT1B, CPVL, CPXM2, CRACD, CREB1, CREB5, CREBZF, CRELD2, CRISPLD1, CRISPLD2, CRLF1, CRLF3, CRMP1, CRTAC1, CRYAB, CRYBB1, CRYBG1, CSAG3, CSDC2, CSF1R, CSF2RA, CSF2RB, CSKMT, CSNK1G3, CSRNP2, CSRP2, CST1, CSTA, CSTF1, CSTF2, CTBS, CTLA4, CTNNA2, CTNND1, CTRL, CTSA, CTSB, CTSD, CTSS, CTSZ, CTTNBP2NL, CUEDC2, CWF19L2, CXADR, CXCL11, CXCL14, CXCL8, CXCL9, CXCR4, CXCR5, CXCR6, CXXC4, CYB5D2, CYB5R2, CYBA, CYBB, CYP20A1, CYP26B1, CYP26C1, CYP2D6, CYP2R1, CYP3A5, CYP4B1, CYRIB, CYSRT1, CYTH4, CYYR1, DAB2, DACT1, DAGLA, DAPK2, DAPL1, DBF4, DBNDD1, DBR1, DCAF13, DCN, DCUN1D4, DDIT4L, DDN, DDX60, DEDD2, DENND1C, DERA, DERL3, DET1, DFFB, DGCR6L, DGKG, DGKI, DHRS2, DHX33, DICER1, DIO2, DIPK1A, DIPK2A, DIPK2B, DISP1, DKK2, DKK3, DLG2, DLG3, DLX4, DMC1, DMRT3, DMXL1, DMXL2, DNA2, DNAAF11, DNAAF9, DNAJA4, DNAJB5, DNAJB9, DNAJC11, DNAJC18, DNAJC19, DNAJC25, DNAJC3, DNALI1, DNASE1L1, DNASE1L2, DNASE2, DNASE2B, DND1, DNER, DNHD1, DOC2A, DOCK2, DOCK4, DOCK8, DOCK9, DOK2, DOK4, DOK5, DPAGT1, DPEP1, DPEP2, DPF3, DPH2, DPP10, DPP4, DPT, DRAM1, DRC12, DRC9, DSC2, DSC3, DSG3, DSP, DTL, DTX3L, DUOX1, DUS2, DUSP19, DUSP28, DUSP9, DYNC2H1, DYNLT3, DYRK2, DYRK4, E2F1, E2F3, EBF1, EBI3, EBLN2, EBP, ECSCR, EDNRA, EDNRB, EEF1AKMT1, EEF1E1, EEIG1, EEPD1, EFCAB5, EFCAB6, EFCAB8, EFCC1, EFHD1, EFNA4, EFNB1, EFNB3, EFR3A, EGFR, EGLN3, EGR1, EIF1AD, EIF2S2, EIF3L, ELAC1, ELF3, ELL2, ELL3, ELMOD1, ELMOD3, EMB, EMC8, EMILIN1, EML1, ENOSF1, ENTPD1, ENTPD2, ENTPD4, EOLA2, EPB41, EPB41L4A, EPB41L5, EPB42, EPCAM, EPDR1, EPHA3, EPHA5, EPHX1, EPHX3, EPOP, EPPK1, ERFL, ERICH6, ERMARD, ERMP1, ERN1, ESRP1, ETNK2, ETNPPL, ETS1, ETV1, ETV2, ETV3, EVA1C, EVI2A, EXO1, EXOSC6, EXOSC9, EXTL2, EYA4, F10, F13A1, F8A1, FAABTP, FAAH2, FAAP20, FAAP24, FABP5, FAHD2B, FAM107B, FAM110D, FAM114A2, FAM120C, FAM13B, FAM163B, FAM168B, FAM178B, FAM180A, FAM209A, FAM20B, FAM20C, FAM221A, FAM227A, FAM24B, FAM3B, FAP, FASLG, FAT2, FAXC, FBF1, FBLIM1, FBLL1, FBLN1, FBLN2, FBLN5, FBLN7, FBXL3, FBXO10, FBXO15, FBXO16, FBXO2, FBXO32, FBXO41, FBXO45, FBXO6, FBXW9, FCGR1A, FCGR2B, FCGR3A, FCGR3B, FCHO1, FCRL5, FCRLA, FCRLB, FCSK, FDXACB1, FDXR, FEM1C, FERRY3, FGD2, FGD6, FGF2, FGFBP2, FGFR2, FGR, FHDC1, FHIT, FHL3, FHL5, FIBIN, FICD, FIGNL2, FITM1, FKTN, FLAD1, FLT3LG, FLT4, FMN2, FMNL2, FMNL3, FMO1, FMO3, FMR1, FNDC1, FNDC11, FNDC4, FOSL2, FOXC1, FOXD2, FOXD3, FOXD4, FOXF2, FOXI1, FOXL1, FOXM1, FOXP3, FREY1, FRK, FRMPD3, FTCD, FTL, FUT2, FXR2, FYB1, FZD6, FZD8, G0S2, GAB3, GABPA, GABRP, GABRR2, GAD2, GADD45B, GALE, GALNT1, GALNT13, GALNT14, GALNT16, GALNT18, GALNT3, GALNT5, GANC, GARIN5A, GAS2L3, GATA2, GATA3, GATC, GATD1, GATM, GBGT1, GBP4, GBX2, GCAT, GCH1, GCLM, GCSAML, GDF15, GDF7, GDF9, GDNF, GEM, GEMIN7, GEN1, GFI1, GFOD2, GGT1, GINS3, GJB1, GJC3, GJD3, GLA, GLCCI1, GLI2, GLIPR1, GMEB1, GMIP, GMPR, GNA12, GNA13, GNA14, GNB5, GNGT2, GNLY, GNMT, GNPTG, GNRH1, GNRH2, GNS, GOLGA7B, GPAM, GPAT2, GPC3, GPC6, GPLD1, GPM6B, GPN1, GPR12, GPR132, GPR143, GPR158, GPR161, GPR162, GPR171, GPR173, GPR176, GPR19, GPR34, GPR35, GPR52, GPR65, GPR68, GPR82, GPRC5A, GPRIN1, GRAP2, GRB7, GRHL1, GRHL2, GRHL3, GRID1, GRIK5, GRK3, GRWD1, GSAP, GSDMB, GSKIP, GSTP1, GSTT2B, GTF2A2, GTF2F2, GTPBP3, GTSF1L, GUCD1, GULP1, GZMA, GZMB, GZMH, GZMK, H1-3, H2AC15, H2AC25, H2AC7, H2AX, H2BC11, H2BC14, H3C8, H4C6, HAAO, HACD1, HACD4, HAMP, HAND2, HAPLN1, HAPSTR1, HAS1, HAUS3, HAUS8, HAVCR2, HCAR2, HCFC2, HCN1, HCN3, HCST, HDGF, HDX, HECTD2, HELZ2, HENMT1, HES5, HESX1, HFM1, HGF, HHEX, HIBADH, HIC2, HK3, HLA-DPB1, HLA-DRA, HLX, HMGCS2, HMGN5, HMOX1, HOMER1, HOXA1, HOXA10, HOXA11, HOXA4, HOXB13, HPDL, HPN, HPS3, HPS4, HPX, HRH1, HRH3, HRK, HS3ST3A1, HSCB, HSD17B6, HSF2BP, HSP90B1, HSPA1L, HSPB8, HTRA1, HTRA2, HTRA4, HUS1B, ICOS, ID1, IDNK, IDO1, IDO2, IER5, IER5L, IFI30, IFIT1B, IFIT2, IFITM10, IFNAR2, IFNLR1, IFT22, IGDCC4, IGF2BP2, IGFBP2, IGFLR1, IGFN1, IGIP, IKBIP, IKBKE, IKZF2, IL11, IL12RB1, IL17B, IL1B, IL27RA, IL2RA, IL33, IL34, IL3RA, IL4I1, ILDR1, IMMP2L, IMPG2, INHBA, INPP4B, INPP5J, INPP5K, INSC, INSIG2, INSL3, INTS7, IPO7, IQANK1, IQCH, IQSEC3, IREB2, IRF2BP1, IRF3, IRF4, IRF5, IRF6, IRS2, IRS4, IRX1, IRX2, IRX4, ISCA2, ISCU, ISM1, ITGA1, ITGA11, ITGAD, ITGAM, ITGAX, ITGB4, ITGB7, ITGB8, ITGBL1, ITIH4, ITIH5, ITM2C, JAM2, JCAD, JCHAIN, JMJD1C, JPH1, JSRP1, KALRN, KARS1, KAT6B, KATNAL1, KATNBL1, KCNA1, KCNA2, KCNAB1, KCNAB2, KCNC3, KCNE4, KCNG1, KCNJ10, KCNJ13, KCNJ15, KCNJ2, KCNK6, KCNMA1, KCNMB1, KCNN4, KCNQ5, KCNS1, KCNS3, KCP, KCTD21, KDELR1, KDELR3, KDM5B, KDM6A, KIAA1217, KIAA1671, KIAA1755, KIF11, KIF20A, KIF21B, KIF2C, KIF5B, KIFC1, KIR2DL4, KIT, KITLG, KLF14, KLHL25, KLHL35, KLHL4, KLHL6, KLK1, KLLN, KLRC3, KLRG1, KLRK1, KPNA3, KRT14, KRT18, KRT23, KRT5, KRT6B, KSR2, KYAT1, KYNU, L3MBTL1, LACRT, LACTB, LAD1, LAMC2, LAMC3, LAMP3, LAPTM5, LCE2A, LCTL, LDB3, LDLRAD3, LEF1, LENEP, LEPROTL1, LFNG, LGR5, LHX2, LIAT1, LIG3, LILRA5, LILRB2, LILRB4, LIMCH1, LIN28A, LIN52, LIN7A, LIN7B, LIPA, LIPE, LIPT2, LMBR1L, LMNB1, LMNTD2, LMO7, LMOD1, LMX1B, LNX1, LNX2, LONRF1, LONRF3, LOXL2, LPAR1, LPAR4, LPXN, LRATD2, LRCH2, LRCH4, LRG1, LRGUK, LRIT3, LRP2, LRP8, LRR1, LRRC10B, LRRC15, LRRC17, LRRC43, LRRC4B, LRRIQ3, LRRK1, LRRK2, LRRTM2, LRRTM4, LRTOMT, LSAMP, LSG1, LSP1, LST1, LTA, LTB, LTB4R, LTN1, LUC7L3, LUM, LY9, LY96, LYN, LYPLAL1, LYST, LZTS1, LZTS3, MAB21L1, MAGI2, MALT1, MAML3, MAMLD1, MAOA, MAOB, MAP1LC3C, MAP2K4, MAP2K6, MAP3K10, MAP6, MAP7, MAP9, MAPK11, MAPK13, MAPK15, MAPK9, MARCHF1, MARCHF7, MARCKS, MARCKSL1, MAS1L, MASP1, MAST3, MAT2B, MATN2, MATN4, MB, MBD2, MBLAC1, MCF2L2, MCHR1, MCM10, MCM7, MCOLN3, MCRIP2, MDGA1, MDGA2, ME1, MED18, MED26, MED31, MED6, MEGF10, MEOX2, MERTK, MESP1, METRN, MFAP4, MGAT2, MGAT5B, MGME1, MGP, MIB2, MICA, MICAL3, MICALL2, MINAR1, MINDY2, MINDY4, MIOS, MIS18BP1, MITF, MIX23, MIXL1, MLIP, MMP11, MMP17, MMP23B, MMP3, MMP7, MMP9, MMRN2, MN1, MNMIP1, MOB3C, MOCS1, MOCS3, MOK, MORC4, MORN2, MOSPD1, MOV10L1, MOXD1, MPHOSPH6, MPHOSPH9, MPND, MPP3, MPZ, MPZL3, MRAS, MRC1, MRFAP1L1, MRGPRX3, MRM1, MROH7, MRS2, MS4A1, MSH2, MSH5, MSI1, MSL3, MSRB3, MST1, MSX2, MT1F, MT1G, MT1H, MTARC2, MTFP1, MTHFD1L, MTHFD2, MTM1, MTMR1, MTRFR, MTRR, MUCL1, MYBL1, MYBL2, MYC, MYCL, MYCN, MYL12A, MYL12B, MYL6B, MYO18A, MYO1F, MYO1G, MYO3A, MYO5A, MYO5C, MYOD1, MYOT, MYT1, MZB1, NAA16, NAALAD2, NAB2, NACAD, NAGK, NAIP, NAT14, NAT16, NBEAL2, NCALD, NCBP2AS2, NCEH1, NCF4, NCOA4, NCR1, NCR3, NDC80, NDE1, NDRG4, NDUFAF6, NDUFAF7, NDUFB5, NEBL, NECTIN2, NECTIN4, NEFH, NEGR1, NELL1, NELL2, NEURL1B, NFAM1, NFATC2, NFE2L3, NFIL3, NGEF, NIBAN3, NID2, NIPA1, NIPSNAP1, NKAIN1, NKAPL, NKD2, NLGN1, NLGN3, NLGN4X, NLRC3, NLRC5, NME1, NME5, NMNAT2, NNT, NONO, NOS1AP, NOSTRIN, NOX5, NOXRED1, NPAS2, NPAS3, NPDC1, NPR1, NPR3, NPW, NPY1R, NR0B1, NR1I2, NR2F6, NR4A2, NR6A1, NRG2, NRG3, NRIP1, NRL, NRN1L, NRTN, NSUN4, NT5C1A, NTM, NTN3, NTNG1, NTNG2, NTRK1, NTRK3, NUAK1, NUCB2, NUDC, NUDT12, NUDT15, NUDT5, NUDT6, NUDT7, NUDT8, NUGGC, NUP58, NUS1, NXPE3, NXPH4, OASL, OAZ3, OBSCN, OCA2, OCIAD2, OGFRL1, OGN, OLFML1, OLFML2A, OLFML3, OLR1, OMD, OPN3, OPN4, OPRL1, OR9A2, ORAI2, ORC4, ORC6, ORMDL2, OSBPL3, OSBPL9, OSCAR, OSMR, OSR1, OSR2, OTOF, OTUD7A, OTUD7B, OVOL2, OXCT2, OXR1, OXTR, P2RX6, P2RX7, P2RY1, P2RY10, P2RY11, P2RY14, P4HA3, PABIR3, PAEP, PAIP1, PAK4, PALB2, PALMD, PANO1, PANX1, PANX2, PAPPA, PAPPA2, PAQR5, PAQR7, PAQR8, PARG, PARP2, PARS2, PARVG, PATL2, PATZ1, PAX3, PAX5, PBK, PBX4, PCCA, PCDH7, PCDHB14, PCDHB2, PCDHGA3, PCDHGB3, PCDHGB6, PCED1B, PCK2, PCMTD2, PCOLCE2, PCSK2, PCSK5, PCSK7, PDCD1, PDE3A, PDE3B, PDE4B, PDE6G, PDGFB, PDGFD, PDGFRA, PDGFRB, PDGFRL, PDK4, PDP2, PDPN, PDSS2, PDZK1, PEAK1, PEG3, PERM1, PERP, PES1, PFKFB4, PGAM5, PGAP4, PGBD2, PGF, PGM1, PGM5, PGPEP1, PHAX, PHETA1, PHGDH, PHKA1, PHLDA2, PHLDB3, PHTF1, PI16, PIERCE1, PIGH, PIGU, PIGW, PIK3AP1, PIK3C2A, PIK3C2G, PIK3R1, PIK3R5, PIM2, PIMREG, PIPOX, PIR, PITPNM3, PKD1L3, PKHD1L1, PKIB, PKMYT1, PKN2, PKN3, PKNOX1, PKP1, PLA1A, PLA2G2D, PLAAT4, PLAG1, PLAT, PLAU, PLAUR, PLCH2, PLCL2, PLEK2, PLEKHG7, PLEKHH1, PLK1, PLK3, PLOD3, PLPP3, PLPP6, PLXDC1, PLXNA1, PMEL, PNLIPRP3, PNMA2, PNMA3, PNOC, PNPLA3, POC1A, POLG2, POLI, POLQ, POLR1E, POLR1G, POLR3B, POLR3G, POLRMT, POMK, POMP, POP4, POU2F2, PPARG, PPIC, PPIL3, PPL, PPM1H, PPM1L, PPP1CB, PPP1R14A, PPP1R14C, PPP1R16B, PPP1R1B, PPP1R21, PPP1R3G, PPP2R2B, PPP4R3B, PRAC2, PRAG1, PRAM1, PRAME, PRC1, PRDM1, PRDX3, PRELID3A, PRELP, PREX2, PRKAR1B, PRKCA, PRKCH, PRKCQ, PRKD3, PRMT2IP, PRMT3, PROM1, PROS1, PROSER2, PRR14, PRR19, PRR5, PRR5L, PRR7, PRRC2C, PRRT1, PRSS22, PRSS27, PRTFDC1, PRTG, PRXL2A, PRXL2C, PSCA, PSD3, PSMB9, PSMC1, PSMC3IP, PSMF1, PSPC1, PSRC1, PSTPIP2, PTAR1, PTCD2, PTGDR2, PTGDS, PTGER1, PTGER4, PTGES3L, PTGIR, PTGS1, PTK7, PTN, PTPN13, PTPN22, PTPN7, PTPRC, PTPRH, PTPRJ, PTPRM, PTPRO, PTPRU, PTPRZ1, PTTG1, PTX3, PYCARD, PYGO1, QPRT, QRICH2, R3HCC1L, RAB11FIP1, RAB11FIP4, RAB12, RAB20, RAB25, RAB31, RAB32, RAB37, RAB39A, RAB3B, RAB3C, RAB3IL1, RAB3IP, RAB4B, RABEP2, RABEPK, RAD51AP1, RAD52, RAI2, RALGAPB, RALGPS2, RAP2C, RAPH1, RARB, RARRES1, RARRES2, RASAL3, RASGRP3, RASL11B, RASSF10, RASSF2, RASSF5, RASSF7, RB1CC1, RBL1, RBM11, RBM25, RBM33, RBM39, RBM41, RBM47, RBMXL1, RBP5, RCAN1, RCCD1, RCN1, RECK, RELL2, RELN, REM1, RERGL, REST, RETREG1, RFC3, RFPL2, RFWD3, RGCC, RGS1, RGS11, RGS12, RGS13, RGS20, RGS9, RHBDD3, RHBDL1, RHCG, RHEX, RHOBTB3, RHOV, RHPN1, RIMS3, RINL, RIPOR3, RLBP1, RMDN2, RNASE4, RNASEH2B, RNASET2, RND1, RNF113A, RNF122, RNF125, RNF148, RNF149, RNF166, RNF19A, RNF207, RNF213, RNF225, RNF32, RNF41, RNF43, ROMO1, ROPN1B, ROR1, RP9, RPA4, RPGRIP1, RPH3AL, RPRD1A, RPTOR, RRM2, RSAD2, RSPH10B, RSPH3, RSPO1, RTEL1, RTKN, RTL8B, RTL9, RTN1, RUFY4, RUNX1, S100A3, S100A9, S100B, S100P, S100Z, S1PR3, S1PR4, SAA2, SACK1B, SACK1D, SACK1H, SAMD1, SAMD13, SAMD3, SAP30, SAPCD1, SARDH, SAXO4, SBSPON, SCAMP2, SCAND1, SCARA3, SCEL, SCFD1, SCFD2, SCG2, SCG5, SCGB2A2, SCML4, SCN3B, SCN7A, SCN8A, SCNN1G, SCUBE3, SDCBP, SDHAF4, SDK2, SDS, SDSL, SEC14L5, SEC22A, SEL1L, SEL1L3, SELL, SEMA4F, SEMA6C, SEMA7A, SENP7, SEPTIN3, SEPTIN7, SEPTIN8, SERAC1, SERGEF, SERINC3, SERP2, SERPINA3, SERPINB1, SERPINF2, SERPING1, SERPINI1, SESN1, SETD6, SEZ6, SGCD, SGCE, SGPP1, SGPP2, SGSM1, SH2B3, SH3BGRL2, SH3RF2, SH3TC1, SHB, SHC4, SHCBP1, SHISA6, SHISAL1, SHOX2, SHROOM2, SHROOM3, SIDT2, SIGLEC10, SIGLEC5, SIGLEC6, SIGLEC7, SIN3B, SIPA1, SIRPB2, SIRPG, SIT1, SKAP1, SKIL, SKOR1, SLAMF1, SLAMF6, SLAMF7, SLAMF8, SLC11A2, SLC12A2, SLC12A5, SLC13A2, SLC16A10, SLC16A3, SLC16A5, SLC17A9, SLC19A1, SLC1A4, SLC20A1, SLC22A31, SLC24A5, SLC25A13, SLC25A15, SLC25A17, SLC25A33, SLC25A40, SLC25A41, SLC26A1, SLC26A11, SLC26A7, SLC29A3, SLC2A13, SLC2A4, SLC2A5, SLC2A6, SLC30A1, SLC33A2, SLC35D4, SLC35F2, SLC35G1, SLC35G5, SLC38A2, SLC38A5, SLC41A2, SLC46A3, SLC47A1, SLC48A1, SLC49A3, SLC4A1, SLC4A4, SLC4A8, SLC5A4, SLC67A2, SLC68A1, SLC6A1, SLC6A15, SLC6A17, SLC6A9, SLC7A1, SLC7A11, SLC7A4, SLC7A7, SLC9B1, SLC9D1, SLCO2B1, SLFN13, SLIT3, SLITRK2, SMAD1, SMAD6, SMAD9, SMAP2, SMARCAD1, SMC1B, SMC4, SMCHD1, SMCO4, SMG1, SMIM1, SMIM17, SMIM35, SMPD3, SMUG1, SNAI1, SNAI2, SNCA, SNCAIP, SNED1, SNRPE, SNTG1, SNX11, SNX16, SNX25, SNX32, SNX7, SOBP, SOCS2, SOCS6, SORT1, SOSTDC1, SOWAHD, SOX11, SOX5, SOX8, SP1, SPAG4, SPATA2L, SPATA7, SPATS2, SPC25, SPDEF, SPG7, SPIB, SPINT1, SPINT2, SPIRE2, SPN, SPNS3, SPOCD1, SPOCK2, SPON2, SPOUT1, SPP1, SPPL2A, SPTBN4, SPTSSB, SRCIN1, SRD5A3, SRP19, SRRM3, SRSF12, SSPN, SSR4, SSUH2, ST14, ST3GAL6, ST6GALNAC4, ST8SIA1, ST8SIA4, STAC2, STAC3, STAM, STAMBPL1, STARD5, STARD8, STAT1, STAT5A, STBD1, STC1, STIMATE, STK16, STK3, STK32A, STK38, STPG4, STRA6, STRADB, STX10, STX11, STXBP1, SUCNR1, SUCO, SULF1, SULT4A1, SUPV3L1, SUV39H2, SYCE1L, SYCE2, SYCP2, SYK, SYNC, SYNGR2, SYNGR3, SYNM, SYS1, SYT7, SYTL1, SYTL3, TACSTD2, TAF6L, TANGO2, TAP1, TAPBP, TAS2R50, TATDN3, TBC1D13, TBC1D2, TBC1D22A, TBC1D7, TBC1D8B, TBX1, TBX15, TBX18, TBX19, TBX3, TBXA2R, TBXAS1, TCEA1, TCEAL7, TCF23, TCFL5, TCN2, TCP11L1, TDRD12, TDRD7, TDRKH, TEAD1, TEDC1, TEDC2, TEK, TENM1, TENT4B, TENT5C, TENT5D, TERF2, TEX14, TEX30, TF, TFAP2A, TFAP2E, TFCP2L1, TFE3, TFEB, TFEC, TFPI, TGFB1, TGFB3, TGFBI, TGIF2, TGM2, THADA, THAP6, THAP9, THBS1, THEMIS, THEMIS2, THSD4, THUMPD2, THY1, TIAM1, TICAM2, TICRR, TIE1, TIFAB, TIGIT, TIMCC, TIMD4, TIMM17A, TIMM50, TIPE1, TIPE2, TIPE3, TIRAP, TK1, TKTL1, TLE1, TLR3, TLR7, TLR8, TM4SF19, TM6SF1, TMC4, TMC8, TMCC2, TMED7, TMEM107, TMEM119, TMEM123, TMEM126B, TMEM131, TMEM132D, TMEM138, TMEM145, TMEM14B, TMEM150B, TMEM156, TMEM176A, TMEM177, TMEM182, TMEM215, TMEM237, TMEM238, TMEM254, TMEM258, TMEM26, TMEM278, TMEM38A, TMEM39B, TMEM51, TMEM52, TMEM62, TMEM64, TMEM79, TMEM87A, TMEM88, TMEM89, TMIGD3, TMPRSS5, TMT1B, TMTC2, TMTC3, TMUB1, TNC, TNFAIP8, TNFRSF10B, TNFRSF12A, TNFRSF14, TNFRSF18, TNFRSF8, TNFRSF9, TNFSF12, TNFSF14, TNFSF9, TNIK, TNK1, TNKS, TNN, TNNT1, TNRC6A, TNS4, TNXB, TOMM5, TONSL, TOP3B, TOP6BL, TOR3A, TP53I3, TP53INP1, TP53INP2, TP73, TPD52, TPD52L1, TPRN, TPSD1, TPX2, TRAF1, TRAF3IP3, TRAF4, TRAK2, TRAPPC1, TRAPPC13, TRAPPC14, TREM1, TREM2, TRIB1, TRIM28, TRIM29, TRIM39, TRIM47, TRIM51, TRIM58, TRIM62, TRIM7, TRIP13, TRMT2A, TRMT6, TRMT9B, TRNP1, TRPC6, TRPM1, TSACC, TSC22D2, TSN, TSNAXIP1, TSPAN11, TSPAN18, TSPAN32, TSPAN33, TSPAN6, TSPAN8, TSPYL5, TTC31, TTC6, TTI2, TTK, TTPA, TUBA4A, TUBB2A, TUSC2, TWF1, TWSG1, TXK, TXNDC9, TYMP, TYR, TYROBP, TYRP1, TYSND1, UBE2Q2, UBIAD1, UBL7, UBQLN4, UBXN10, UCKL1, UEVLD, UFSP1, UHRF1, UNC5B, UPK3B, UPP1, UQCC2, UQCRFS1, UQCRHL, USP12, USP28, USP30, USP48, USP49, USP51, USP53, UST, UTP14A, VAMP4, VAMP8, VANGL2, VAX2, VDR, VGF, VIPR1, VIPR2, VIT, VMO1, VNN1, VPS26A, VPS37A, VRK1, VSTM5, VWA5A, VXN, WARS1, WAS, WASHC2A, WDR17, WDR31, WDR35, WDR93, WFDC1, WHAMM, WHRN, WNK2, WNT10A, WNT10B, WNT2B, WNT3, WNT4, WNT5A, WWC1, WWP1, XAGE2, XG, XIRP1, XKR6, XPO5, XRCC4, XYLB, YBEY, YBX1, YDJC, YPEL2, YTHDC2, YTHDF1, YY2, ZBED2, ZBP1, ZBTB32, ZBTB33, ZBTB38, ZBTB39, ZBTB46, ZBTB9, ZC2HC1A, ZC2HC1C, ZC3H12D, ZC3H7A, ZC3HC1, ZCCHC10, ZCCHC9, ZDHHC12, ZDHHC14, ZDHHC15, ZDHHC23, ZDHHC24, ZDHHC4, ZEB1, ZFP57, ZFP92, ZFPM1, ZFPM2, ZFYVE28, ZG16B, ZKSCAN7, ZMAT3, ZMYM4, ZMYND12, ZMYND15, ZNF101, ZNF124, ZNF134, ZNF135, ZNF175, ZNF214, ZNF23, ZNF239, ZNF250, ZNF264, ZNF280A, ZNF280C, ZNF283, ZNF319, ZNF324, ZNF331, ZNF333, ZNF33B, ZNF347, ZNF366, ZNF385A, ZNF391, ZNF408, ZNF416, ZNF433, ZNF485, ZNF514, ZNF521, ZNF527, ZNF549, ZNF550, ZNF567, ZNF573, ZNF597, ZNF608, ZNF613, ZNF620, ZNF653, ZNF671, ZNF674, ZNF681, ZNF70, ZNF708, ZNF738, ZNF74, ZNF77, ZNF780A, ZNF787, ZNF789, ZNF790, ZNF792, ZNF805, ZNF808, ZNF814, ZNF821, ZNF829, ZNF831, ZNF853, ZNF888, ZNRF2, ZSCAN22, ZSWIM4
